Paper: PMC5704955
Source: Rummagene, which extracts columns of genes from supplementary tables. Genes are given as human symbols even where the study used another organism, and not in the table's order.

Column: v1.xml-Table_3-Gene
Genes (7): ANGPT1, CTIF, GSG1L, IL21R, KATNIP, RSPO2, ZBTB7C
